Gene lists read by software from the paper's tables and supplementary files (Rummagene). Names were converted to human gene symbols, whatever the organism studied; row order is not kept.

Genes (25): PRG2, ZNF653, RPS28, KRT6B, PC, NECTIN4, GRIK5, KRTDAP, SERPINB4, PAX1, KRT17, S100A7, WFDC5, GNG2, GSR, ZSWIM7, RPN2, KRT14, TSHR, S100A7A, DMBT1, CLEC2A, FKBP1B, C7, IL20RB
Column: genes-13-02303.nxml--Gene_Code
Caption: The unique gene signatures that were used in the ensemble model are listed in **Table 6**  The 26 genes in the ensemble meta-classifier with soft votingS100A7S100A7APVRL4FKBP1BIL20RBAFAP1-AS1C7GSRDMBT1PRG2PCCLEC2AKRT6BGNG2TSHRKRT14KRT17ZSWIM7GRIK5KRTDAPRPS28ZNF653SERPINB4PAX1RPN2WFDC5

Paper: PMC9777873
